Gene lists read by software from the paper's tables and supplementary files (Rummagene). Names were converted to human gene symbols, whatever the organism studied; row order is not kept.

Genes (15): BRCA1 ABCC1 TERT APC CASP9 BCL2L1 PTEN KLF6 CASP8 ARHGAP24 ASIP TACC1 NF1 ENAH CDH17
Column: IJCB2013-962038.pdf-4-Gene

Paper: PMC3826442
